Paper: PMC10196614
Gene lists read by software from the paper's tables and supplementary files (Rummagene). Names were converted to human gene symbols, whatever the organism studied; row order is not kept.

Column: mmc2.docx-0-Gene
Caption: Multimedia component 2
Genes (8): ST14, ZBED2, ANKRD22, LGI3, CDH3, GNLY, CD24, AQP3

Column: mmc1.docx-0-Gene_Symbol
Caption: Multimedia component 1
Genes (468): BUB3, APOBEC3G, SNAI2, COL13A1, ZEB2, BIN1, CRABP2, CTBP1, EPHB6, LAMC2, SMAD7, TLN1, TP73, ATF4, TFDP1, CEACAM4, RAD9A, CDH1, PIK3CB, LAMB3, CEACAM8, PIK3R1, ELK1, EEF2K, MAOA, BCL2L2, NTRK1, AR, ANXA5, USP11, PIK3CA, CLDN1, KRT14, IRF6, ANGPTL4, NFE2L2, PLK1, MMP3, NDRG1, MEGF11, NAT1, MTOR, USP9X, SERPINE1, PTHLH, CBL, PAK2, ELANE, BRCA2, JUP, SERPINA1, ITGA5, RIPK1, MERTK, DOK2, HMOX1, UCHL1, AFP, CEBPB, TGFB1, CSK, ACP1, BCAR1, NTRK2, CASP10, TLE5, ACTG1, RPS6KA3, ID2, HRAS, ARHGDIB, BAK1, YWHAZ, HOXA10, BDNF, RBL2, FN1, PRKD1, FASLG, ITGB3, ANKRD13C, PPARG, PRDM1, EGFR, INSR, AKT3, NOS2, DAPK2, HSPB1, ETV4, PTK2, PDGFRB, CDK2, CDX2, NOTCH1, BAG4, GLO1, ITGA8, FGF2, CCN2, F10, CEACAM6, BAX, CPEB2, ITGB1, ATF2, CDK11A, LRP1, CD63, DNMT1, TP53, HMGA1, RB1, QSOX1, CTNNA1, TLE1, RHOC, TNFRSF10B, E2F1, PTK6, FOXA1, ADCY10, PITPNC1, STAT3, PAK3, ITGA6, GRHL2, CXCR4, PPP2CA, ITGA2, CRYBA1, PPP2R5A, CASP8, XRCC5, PPP1R13B, CASP3, CXCL14, NOX4, CEMIP, ILK, EEF1A1, BRCA1, VPS37A, FOXO3, SLPI, SP1, LATS1, GKN1, TPP2, PAK1, SDCBP, ANGPTL2, CCAR2, MYBBP1A, SPHK1, MTA1, MMP13, S100A7, SIK1, PDGFB, CALR, TIAM1, STK11, CYCS, CPT1A, SCRIB, ZNF32, MYC, S100A4, SNAI1, BMF, C5AR1, CDK1, SKI, IGF1, SNCG, HMCN1, CD151, CRYAB, LCK, MGAT5, XIAP, MAP3K7, TLR3, DLG1, PIN1, CDC42, PAK4, BIRC5, ARHGEF7, PCNA, ABHD2, NKX2-1, MTDH, NRAS, LPAR1, PTPN11, EZH2, PDK4, HIF1A, KDM3A, SFRP1, CD24, EDIL3, BCL2, RHOQ, MYO5A, FADD, SLC2A1, MYH9, LGALS1, PTPN1, ROCK1, HSP90B1, PIK3CG, ITGB5, TJP1, HTRA2, RAC3, PLAT, CHEK2, SMAD4, MDM2, MAPK8, PIK3C2B, CFLAR, FBLIM1, CDCP1, DOCK1, CEACAM5, IKBKG, TRIM31, SLCO1B3, PPP2R2D, SPP1, MMP2, IQGAP1, CDH3, ACTB, RHOA, ITPRIP, RAC1, SOD2, CDK11B, KIF18A, F3, CDKN1B, CEACAM1, HTRA3, ITGA4, SIK2, CCN1, MNX1, ROR1, CDC25C, CASP9, HRC, EPHA2, IL17A, SERPINB5, FOXC2, CENPF, SKP2, TP63, MAVS, SRPX2, CASP6, EDA2R, SRC, CDKN1A, BMP6, SESN3, LTF, TNC, LMO3, SLC2A2, RHOB, ONECUT1, AFAP1L1, OGT, HAVCR2, PDCD4, SPIB, RBFOX2, PLG, CDKN2A, PDPK1, IL1RAP, RPS6KB1, ITGA3, CCR7, SPINK1, EZR, BID, EDAR, GSK3B, SLC39A6, OCLN, IKZF3, PIP5K1C, FASN, SESN1, BUB1, CEACAM3, LTB4R2, EHMT2, BCL2L11, ZBTB7A, PLAU, ABL1, XAF1, SMARCE1, IFI27, SATB1, TWIST1, HTRA1, PTEN, SPTA1, GLI2, TNFRSF1A, BAG1, MSLN, RAF1, GDF2, BRMS1, CD36, LDHA, ANXA2, MAD2L1, THBS1, SEMA7A, ARHGDIA, ENDOG, MAPK1, SETD2, KDR, PARP1, CCND1, TIMP1, TSG101, THY1, KL, PRDX4, SH3GLB1, PYCARD, CTTN, CAV1, PIK3R2, TSC2, RHOG, PTGS2, MAPK3, SIRT1, PRKCA, PXN, MUC4, CCDC80, MUC1, CTNNB1, PDCD6IP, TPM1, INHBB, BRAF, SIRT6, FYN, CDKN3, VTN, ITGB4, LGALS3, CASP2, EFHD2, TNFRSF12A, SESN2, MMP11, MAPK11, ADAMTSL1, CD44, PLAUR, OLFM3, DAPK1, HSPA1A, MAP3K1, S100A11, BSG, SERPINB1, PIK3R3, IRX1, CSNK2A1, PRKCI, BST2, PTK2B, MMP9, YAP1, KRAS, LATS2, MAP2K1, FAS, NOTCH3, VEGFA, PBK, NGF, SIRPA, EGF, KLF12, SBSN, SFN, BNIP3, BCL2L15, ABHD4, MET, STK38, AKT1, SIRT3, RANBP9, TUBB3, IL6, CCN6, ZG16B, ZNF304, LGALS8, EIF2AK3, MCL1, BNIP3L, PPP2R1A, IGF1R, GLUD1, HGF, DAP3, NTRK3, NTF3, CSPG4, CCDC178, PRKCQ, TNFSF10, BIRC3, DYNLL2, CDH2, ZEB1, CXCL8, PHLDA2, ITGAV, CLDN18, HK2, COL4A2, RACK1, MAP2K2, CTNND1, BCL2L1, NQO1, SRSF3, TAGLN, SHC1, AKT2, GNE, PTRH2, TRAF2, UBE2C, PPP2R2A, CLU, FER, BAD, CRIPTO, ERBB2, PRKACA, LAMA3, CXCL12, RELA, PRP4K
